Paper: PMC9822106 (part 137 of 178)
Source: Rummagene, which extracts columns of genes from supplementary tables. Genes are given as human symbols even where the study used another organism, and not in the table's order.

Column: pcbi.1010761.s009.xlsx-Epi_GEMs-V6307
Genes (33): OTOA, NLRP3, DNAH1, TIPE2, CD300A, IL33R, PIP, SHD, KLHL17, MXRA8, CP, SLC35E2B, ITGA4, AOC1, COX4I2, SLC1A7, KBTBD11, PDE1B, LILRA1, WNT2, TPSB2, GLT1D1, IRF4, ACTL8, IGSF6, GPR84, PRCD, F2RL3, AQP9, NTRK1, CLEC4G, HDC, IL22

Column: pcbi.1010761.s009.xlsx-Epi_GEMs-V6308
Genes (35): ZNF257, MS4A6A, SCT, SPRR2B, SLC35E2B, MXRA8, KLHL17, CIMIP2B, PPBP, CD300C, WFDC1, MFAP4, SSTR3, NMUR1, HRH2, FAP, SMPD3, GRAMD1B, RTN1, C1orf54, OPRL1, BFSP2, TNFRSF13B, CLEC4C, GAS7, COX4I2, CCDC141, FOLR2, KMO, SCN1B, RNASE6, FPR3, LILRA4, FGFBP2, SLC6A14

Column: pcbi.1010761.s009.xlsx-Epi_GEMs-V6309
Genes (34): TFPI2, FPR1, SELP, MUCL1, CCL19, IL26, FAM177B, TNFRSF13B, CXorf65, GPR65, CYBB, PACSIN1, CCL22, FOXP3, KLHL17, GPR55, ARAP3, MXRA8, VSIG4, VPREB3, CHN1, FPR2, PIK3CG, CD1A, CKM, SLC35E2B, SLC2A14, SPNS3, INSL3, COMP, OMD, TMSB15B, PTGDR, CACNA1A

Column: pcbi.1010761.s009.xlsx-Epi_GEMs-V6310
Genes (38): CD1D, TYROBP, AP1S2, HSD11B1, SLC35E2B, FILIP1, SULT1C4, TAL1, ERP27, RBP5, LILRA5, NTRK1, KLHL6, FMO5, C11orf21, CD300LB, ASGR2, LTA, KLHL17, ACCS, GPBAR1, MYO7A, CD300C, ITGA10, CSF3R, CEACAM5, CD28, LY86, CARNS1, MPEG1, MXRA8, GIMAP5, C5AR1, CD86, HDC, IGSF22, LGALS2, FBN2

Column: pcbi.1010761.s009.xlsx-Epi_GEMs-V6311
Genes (35): ZEB2, SCGB1A1, SLC43A1, P2RX5, FCGR2B, AMT, MMP12, LILRA6, DBF4B, S100B, CHRNA1, OSCAR, DRC2, AK5, SLC35E2B, RCAN2, LILRA1, CLEC4G, CDH6, MS4A6A, SLAIN1, CD33, ESR2, MXRA8, CCL3L3, P2RY8, KLHL17, SGSM1, FAM78A, IL3RA, CKM, LTF, HSD11B1, LY86, CRACR2A

Column: pcbi.1010761.s009.xlsx-Epi_GEMs-V6312
Genes (28): CSF2RA, SIRPB2, HIGD1B, SLC35E2B, TASL, CD1E, VIPR1, CD1A, CD28, GRAMD1B, CLEC5A, CEACAM4, MXRA8, C5AR2, SIGLEC7, IL21R, PDE1B, ACVRL1, OMD, TLR10, MUCL1, PDE6B, SHD, PIP, CCR5, KLHL17, MCEMP1, PAEP

Column: pcbi.1010761.s009.xlsx-Epi_GEMs-V6313
Genes (33): SIGLEC14, ADAMTS10, PDE9A, SCT, KCNK12, PNMA5, MMRN1, ZNF347, LTF, SDS, MXRA8, IL18RAP, UPK1B, RETN, TASL, PARP15, HOXD9, KLHL17, SLC35E2B, SLAMF1, TMEM100, FDCSP, CD1D, TNXB, XCL2, GPA33, NMUR1, ZNF879, CDYL2, FABP3, LILRA6, SCIMP, IL21R

Column: pcbi.1010761.s009.xlsx-Epi_GEMs-V6314
Genes (30): CIMIP2B, DPF3, RGS4, PMCH, GAB2, KIF19, ZNF43, CEACAM21, PACSIN1, FPR3, FAM184A, RNASE2, MXRA8, OTUD7A, BTK, CCDC30, CHN2, RGS18, ITGA9, KCNA3, CLEC5A, HK3, YPEL4, KLHL17, SLC35E2B, GPR55, TNFRSF13B, SIRPB2, NEFL, SMPD3

Column: pcbi.1010761.s009.xlsx-Epi_GEMs-V6315
Genes (37): TPSAB1, RCAN2, ADGRG5, MXRA8, NCAM1, FOXP3, F13A1, CRACR2A, CKM, SPI1, FCRL3, JCHAIN, NPIPB4, LY6G5C, RNASE6, CCL18, P2RX1, KRT23, SLC35E2B, PCDH12, LILRA1, TNFSF8, CCDC136, AOAH, PROX1, MYCT1, NOD2, PPP1R16B, CD19, GAB2, MBOAT1, NLRC4, KLHL17, TOGARAM2, SLAMF7, PTPRO, GOLGA8Q

Column: pcbi.1010761.s009.xlsx-Epi_GEMs-V6316
Genes (32): KIR3DL1, ZNF615, LTA, CST1, CEACAM21, ODAD3, CD300LF, IL17A, KLHL17, COCH, CELA1, HOXB2, HOXD8, HAS1, WBP2NL, PPP1R16B, GLT1D1, TNFSF8, KLHL6, ADAMDEC1, TMEM100, L1TD1, SLC35E2B, FXYD6, PDE6G, CMTM2, S100B, FCGR3A, MATN3, MXRA8, PAGE2, WDFY4

Column: pcbi.1010761.s009.xlsx-Epi_GEMs-V6317
Genes (34): TSPAN2, TXK, TMEM176B, COL9A3, ZNF726, GPR65, CDH6, SST, KCNG1, SRGN, SMPD3, FMOD, TLR8, NUDT17, SUMO4, LILRB2, LRRC15, MASP1, KLHL17, ADGRF5, C5AR2, SLC35E2B, ANKS1B, S100Z, RGS18, PIGR, BCAS1, VSIG4, IL17RB, GPR132, CP, PRSS57, MXRA8, LIN37

Column: pcbi.1010761.s009.xlsx-Epi_GEMs-V6318
Genes (38): CD209, ERP27, GIMAP6, SLAMF7, P2RX1, AMZ1, CRTAM, GRAMD1B, C3AR1, FFAR2, FAM162B, MXRA8, RNASE2, CHRNA1, ROBO4, KCNJ8, BCKDHA, DEFB4A, IRF4, DLEU7, IRF8, LILRA1, AQP9, SIGLEC14, FPR2, AKAP5, PROX1, PF4, KCNA3, MUCL1, KLHL17, CD1D, SOX17, SLC35E2B, CYTL1, ADGRF5, FCRL2, PDGFRB

Column: pcbi.1010761.s009.xlsx-Epi_GEMs-V6319
Genes (30): SHD, AFF3, ATP2A3, KLHL17, PRG4, APOBR, TESPA1, RNASE1, CHRNE, DPEP2, LYVE1, TM6SF1, DLEU7, MMRN1, LAMP5, MATN3, CCR1, CPA3, PPBP, GDF10, GNGT2, BRICD5, SPN, SLC35E2B, MXRA8, PRKAR2B, MS4A4A, RASGRP4, CYYR1, COL19A1

Column: pcbi.1010761.s009.xlsx-Epi_GEMs-V6320
Genes (32): SLC6A14, IL17A, HOXD9, KMO, LILRA2, MXRA8, SEL1L3, BNC2, IL3RA, HIGD1B, CNR2, CLEC10A, NAP1L3, AOC1, SPRR2B, HK3, CD28, CTLA4, PLXNC1, PIP4P2, COL4A2, CEACAM21, FPR2, SCGB1A1, TLR8, SLC35E2B, SIRPB2, ZNF540, KLHL17, CD19, ENPEP, PRDM15

Column: pcbi.1010761.s009.xlsx-Epi_GEMs-V6321
Genes (37): SLC24A4, PTCRA, CCR5, IFFO1, FPR1, SCGB1A1, CLEC12A, INAFM2, CD80, MEFV, PIK3CG, PALM, KLHL17, PRDM8, SNED1, P2RX5, TPSB2, MARCO, CCL11, CLEC4G, IL12RB1, LAMP5, HRH2, LGALS2, FMO5, CCDC152, SLC35E2B, GRN, TSPAN32, ANPEP, SIRPB2, ZNF726, SPN, MASP1, COL19A1, MXRA8, IL22

Column: pcbi.1010761.s009.xlsx-Epi_GEMs-V6322
Genes (31): TLR7, F2RL3, LIN7A, MXRA8, KCNJ8, CKM, TOGARAM2, PACSIN1, VCAM1, SLC35E2B, NLRC3, NPIPB4, RUNX1T1, TM4SF18, SLC45A3, COL14A1, KLHL17, CCL8, LST1, SOX17, CXCL12, FMO5, FLVCR2, ZNF549, SLC18A2, MMP11, PLA2G7, CD5, TESPA1, JAKMIP2, CD79B

Column: pcbi.1010761.s009.xlsx-Epi_GEMs-V6323
Genes (39): MXRA8, KLHL17, PDGFD, CD226, ZIK1, CD300C, SST, SH2D1B, P2RY10, CRABP1, SCML4, MEFV, SIRPB2, GJA4, TIPE2, KLHDC1, SLC35E2B, CEACAM5, ADAMTS10, MS4A1, CCL7, NICN1, CCR2, ZNF675, BLK, COX4I2, ZNF287, SLC6A14, ELN, DLEU7, CCL19, CD80, OSCAR, LYZ, STRADA, UTF1, C1QA, CSF2RB, TPSB2

Column: pcbi.1010761.s009.xlsx-Epi_GEMs-V6324
Genes (33): KLHL17, CLDN14, C12orf42, FDCSP, LY86, BTK, PMCH, ZNF284, RGS18, LGALS2, LILRA6, SLITRK4, COL11A1, TPSB2, CCDC180, GPR18, ADA2, FAIM2, NUDT17, MXRA8, UBAP1L, C11orf21, GIMAP5, TNFSF8, SSTR3, DLEU7, GPR141, CHST13, TSPAN32, SCX, IL22, SLC35E2B, MFAP4

Column: pcbi.1010761.s009.xlsx-Epi_GEMs-V6325
Genes (34): CXCR3, TBKBP1, MXRA8, COL19A1, C5AR2, CD19, CCL3L3, FBLN7, FUT7, LAMP5, KLHL17, SNX20, CYYR1, SCT, IFFO1, ADAMDEC1, PIK3AP1, PRKCB, KCNJ8, PNMA5, TMEM176A, SPNS3, PADI4, KLRK1, LILRB1, ZNF615, SLC51A, YPEL4, HCK, LILRB2, GPA33, CLEC10A, SLC35E2B, TMPRSS11E

Column: pcbi.1010761.s009.xlsx-Epi_GEMs-V6326
Genes (35): MXRA8, SLC46A3, IL3RA, KLHL17, C5AR2, RGS13, KMO, ADAM28, LYPD2, DRAXIN, PIK3CG, MEFV, IL18R1, HPGDS, GPR162, GIMAP6, P2RY10, CLEC4G, ADGRG3, C3AR1, SIRPB1, KCNE1, TCL1A, FBN1, S100Z, PARP15, MROH8, LILRB2, IL26, IRAG2, KCNJ8, ADAMTS2, DOCK2, SLC35E2B, CLEC4C

Column: pcbi.1010761.s009.xlsx-Epi_GEMs-V6327
Genes (33): KCNA3, TMPRSS6, IL22, SLC6A14, SIGLEC1, KCNE4, DOK3, SLC35E2B, WFDC1, CD300LF, FCAR, SHD, DNAAF1, PIEZO2, PACSIN1, MXRA8, RBP5, FDCSP, GPR132, COL11A1, ZNF257, COL19A1, ZNF546, BCKDHA, FMO5, MARCO, KLHL17, TYROBP, HK3, TRIM46, TBX21, LAIR2, ICOS

Column: pcbi.1010761.s009.xlsx-Epi_GEMs-V6328
Genes (37): CEACAM21, GARIN2, SIRPB2, GRAMD1B, ABI3BP, TNXB, GPR84, CST1, CARNS1, APOBR, MXRA8, ST6GALNAC3, NLRP3, KLHL17, TMEM131L, SLC24A4, P2RX1, CD200R1, S1PR1, CD68, GPR55, F13A1, CCR5, FCRL3, DHRS9, ZNF329, MMP13, HGF, CD300LF, CLEC14A, FAM13C, SLC35E2B, PRH1, BTLA, C5AR2, CD300C, L1TD1

Column: pcbi.1010761.s009.xlsx-Epi_GEMs-V6329
Genes (30): TMEM100, DIPK2B, MUCL1, CEACAM6, CD1D, KIF5C, UCN, KCNE1, GPR162, IL24, KIAA0825, MXRA8, KRT23, JAM2, CRABP1, PPP1R16B, TESPA1, STEAP4, GNG7, ABI3BP, LILRB1, SARDH, KLHL17, CASS4, IRF8, NLRC4, HGF, SLC35E2B, IL21R, KLRC4

Column: pcbi.1010761.s009.xlsx-Epi_GEMs-V6330
Genes (37): PNMA5, PIK3CG, LILRB4, PTCRA, CD163, SOX18, TM4SF18, IL17A, CEACAM4, SLC6A14, CSF1R, LILRA4, CFP, TSPAN32, MXRA8, DLEU7, ZNF671, KLHL17, CLEC4C, CST1, BLK, OPRL1, FAM78A, IGF1, TNFRSF8, FCRLA, TMIGD2, FILIP1, ZNF816, RASGRP4, CD209, LILRA6, SAMSN1, ADAMTS2, SLC35E2B, FFAR2, EBI3

Column: pcbi.1010761.s009.xlsx-Epi_GEMs-V6331
Genes (34): SMIM5, SYT11, ERP27, KLHL17, EMCN, TIPE2, LILRA4, CSF1R, GPX1, TMEM88, SPN, C2CD4B, CHST13, DPT, CMKLR1, SLC35E2B, SPRR3, GDF10, CR2, RUBCNL, RELN, CST6, FZD10, MPEG1, MXRA8, FCN1, MRC1, GOLGA8Q, PDGFRB, CX3CR1, ADPRH, CCL18, SLAMF7, FCRL2

Column: pcbi.1010761.s009.xlsx-Epi_GEMs-V6332
Genes (32): TIPE2, HK3, FABP3, CD28, SLC35E2B, PPBP, CDH6, PDGFD, COL5A3, GIMAP8, PTX3, TMPRSS11E, ASGR2, CD209, KLHL17, MBOAT1, GIMAP5, TNFRSF11B, SERPINA1, ZNF549, CELA1, LPL, FCER1A, PTGIS, CEACAM4, ENHO, MXRA8, VIM, NR2F1, ITK, OSCAR, PMCH

Column: pcbi.1010761.s009.xlsx-Epi_GEMs-V6333
Genes (34): FCGR2A, NRROS, CD79B, OLR1, CCRL2, ZNF43, TKTL1, DUOXA2, AFF3, MXRA8, MMRN1, PDE7B, ICOSLG, TNFRSF17, GAPT, TMPRSS11B, TESPA1, TREM1, RNASE2, CES1, SLC35E2B, LILRA4, LYPD2, KLHL17, CLEC10A, PAX5, NAP1L2, IL11, CD34, PIEZO2, TCL1A, IL2RA, ASRGL1, CHIT1

Column: pcbi.1010761.s009.xlsx-Epi_GEMs-V6334
Genes (37): COL19A1, SNED1, KLHL17, SIGLEC14, SLC1A7, SLCO2B1, LILRB1, PNMA5, NLRC3, CHN2, MXRA8, SPEF2, GPR141, PIEZO2, KCNQ1, IGSF22, BEX5, KIF5C, FNDC1, FPR1, GPR55, SLC35E2B, MS4A4A, SPN, ZNF385D, FXYD7, ARHGEF15, SLC18A2, MEFV, MMP11, TNNT3, DERL3, ADPRH, JAML, CYBB, TLR10, NOSTRIN

Column: pcbi.1010761.s009.xlsx-Epi_GEMs-V6335
Genes (32): SLC35E2B, KLHL17, GPR55, CCN5, COL19A1, LILRA1, ADAMTS9, ESAM, PDE6G, LRRC15, CD80, GNG11, IGSF22, TSPAN32, CD244, HOXD8, UTF1, ADAMTS6, C11orf21, SPN, SSTR3, MXRA8, SDS, P2RX7, AGER, EPCIP, FAIM2, GABRP, FPR2, PLD4, TNXB, CYBB

Column: pcbi.1010761.s009.xlsx-Epi_GEMs-V6336
Genes (37): PID1, ZMAT1, SERPINB9, SLN, PIF1, ATP1A3, JAKMIP2, JAM2, ZNF585B, SPRR2E, IL22, LILRA6, ICOSLG, DPEP2, AK5, MPEG1, GSPT2, SIRPB2, SLC35E2B, LIMS2, CHIT1, KLHL17, CCL18, FCRL1, SFRP4, GPBAR1, COL11A1, CD300LF, SLC6A14, FIBIN, CD300E, TLR8, CDYL2, MXRA8, MMRN1, RLN2, FPR3

Column: pcbi.1010761.s009.xlsx-Epi_GEMs-V6337
Genes (36): PDGFD, KLHL17, FGL2, SMPD3, CD4, MAGEE1, CPA5, CMTM2, PTGDR, ABCA4, S100Z, PDE6G, CCL18, SLC35E2B, IGF1, ABCD2, SCT, ADGRL4, MEF2C, SYT11, ADGRG5, TNFSF12, SPI1, CD79A, DOCK2, SLC2A14, MPEG1, CLEC4G, RADX, TPSAB1, LY9, PIK3R5, GPRIN3, MXRA8, SOX17, MEFV

Column: pcbi.1010761.s009.xlsx-Epi_GEMs-V6338
Genes (35): AOAH, HAVCR2, RNASE6, CYP4F22, GDPD1, SLC35E2B, SLC6A14, MXRA8, TOGARAM2, RAB39B, FCRL2, SLAMF6, SNED1, RUNX1T1, CCL23, LAMP5, SPN, PKHD1L1, PGLYRP2, ZNF382, RECK, TMPRSS11B, NEK5, KCNG1, MEFV, ACTG2, KLHL17, NCDN, FCGR1A, LILRB2, TLR10, AIF1, PLCL1, CNR2, OLIG1

Column: pcbi.1010761.s009.xlsx-Epi_GEMs-V6339
Genes (33): BTK, FOLR2, FXYD6, SCT, LIMS2, ARMH1, GPR84, NMUR1, THBS2, C1QB, PPP1R16B, FXYD7, PMCH, MXRA8, NAPEPLD, ADAMTS10, APLN, KLHL17, CH25H, PCOLCE2, PLA2G7, STK36, ENO3, IL17A, BPIFB1, TIMD4, CYTL1, SLC35E2B, FCN1, FIBIN, ANPEP, GPR141, LRRC15

Column: pcbi.1010761.s009.xlsx-Epi_GEMs-V6340
Genes (36): COL13A1, PCDH17, LRRC25, PARP15, ATP8B4, LYVE1, KLHL17, FOLR3, PDGFD, ROBO4, S100Z, ZNF382, CEACAM21, RGS18, COX4I2, ADAMTS10, CLEC4C, SLC35E2B, SIRPB2, ZSCAN12, GIMAP6, FCAR, ST6GAL1, CYTL1, PTPRO, TPSAB1, SLCO2B1, RTN1, MXRA8, TSPAN32, FOLR2, FNDC1, DUOX2, DIPK2B, ADAMDEC1, PPP1R16B

Column: pcbi.1010761.s009.xlsx-Epi_GEMs-V6341
Genes (32): SELP, WBP1, MCEMP1, TBXAS1, CD1C, F13A1, CLEC4E, SLC7A7, OLFML3, LST1, CCDC170, JAKMIP1, CD300E, SLC1A7, CATSPER1, CX3CR1, SLC35E2B, CPNE5, NHLRC4, HSD11B1, FFAR2, KLHL17, CEACAM5, ZC3H12D, MXRA8, CRACR2A, CRABP1, MNDA, MSMP, SNX20, KRT4, OMD

Column: pcbi.1010761.s009.xlsx-Epi_GEMs-V6342
Genes (34): RELN, JAKMIP1, ADGRG5, SLC35E2B, TMPRSS2, ZNF726, ENPP5, FCER2, GLT1D1, CR1, TNFRSF17, RNASE6, SNX22, ALOX5, CYYR1, KIF19, BFSP2, UTF1, CD28, FBP1, SULT1A3, ADAMDEC1, TMPRSS11B, CD1C, DOCK2, ANPEP, CHST13, MXRA8, RTN1, CLEC12A, PIK3R5, KCNJ8, KLHL17, CPA5

Column: pcbi.1010761.s009.xlsx-Epi_GEMs-V6343
Genes (30): CHST13, ABCA4, NPPC, HSD11B1, PDE6G, CEACAM6, DPEP2, PDK4, CD244, FPR3, STRADA, SLC18A2, SLC35E2B, CARMIL2, NLRC4, F2RL3, CCR5, GPR132, PTPRO, TNFRSF13B, CSGALNACT1, IL10, MXRA8, UCN, ADAMDEC1, P2RY13, KLHL17, ZNF382, RETN, MZB1

Column: pcbi.1010761.s009.xlsx-Epi_GEMs-V6344
Genes (32): NIBAN3, SLC35E2B, LILRB4, CELA1, DLC1, SLC16A10, TDRD9, B3GAT1, TNXB, LRRC25, AOAH, SPRR2B, FCER2, KLHL17, GPR84, SLC7A7, TMIGD2, PRSS57, OLR1, ACE, CEACAM4, AK5, P2RX5, CD300LF, C1QB, FPR3, SDS, COL13A1, PLA2G7, KCNE1, PIK3AP1, MXRA8

Column: pcbi.1010761.s009.xlsx-Epi_GEMs-V6345
Genes (32): KLHL17, CD300LB, GPR34, CXorf65, RHOJ, LILRB2, PTCRA, COL19A1, SLC35E2B, CD1D, LILRA5, CLEC4G, CHN2, NAP1L3, CYBB, GAPT, LASP1NB, CRACR2A, LTF, RASGRP4, SNED1, TKTL1, ZNF793, PAX5, IRF4, PLXNC1, CD1A, ANKRD55, JAML, ADAM28, MXRA8, ANPEP

Column: pcbi.1010761.s009.xlsx-Epi_GEMs-V6346
Genes (33): CHRNA1, PNMA5, SLC35E2B, INSL3, ASGR1, CARMIL2, GCNT1, PRKCB, P2RY13, KLHL17, LY86, CD300LF, MARCO, SCT, RUNX1T1, CEACAM21, OLFML3, ATP8B4, LILRB2, MUC16, CPNE5, LTA, IGSF22, KCNG1, P2RX5, SIRPB1, OTOA, CXCL12, ZNF589, ZIK1, MXRA8, ZNF257, ITGA9

Column: pcbi.1010761.s009.xlsx-Epi_GEMs-V6347
Genes (32): CD33, GPR132, IL3RA, CD1D, RAB39B, AK5, CARMIL2, FLT4, TFEC, GPR55, CD248, CXorf65, MEF2C, PTPRN2, KCNG1, MS4A6A, DMGDH, DBF4B, TNFRSF17, CCDC141, FAM78A, SLC35E2B, MXRA8, NR5A2, KCNK12, LASP1NB, APOBEC3A, FCRL6, ZNF549, SULT1C4, HAMP, KLHL17

Column: pcbi.1010761.s009.xlsx-Epi_GEMs-V6348
Genes (38): ASGR2, PLD4, CX3CR1, KRT4, UTF1, ST8SIA1, MEFV, GDF10, GPX1, PLA2G2A, KLHL17, MXRA8, PACSIN1, CHST13, FAM162B, RGS13, DIRAS3, ZNF256, BFSP2, SIGLEC1, CIMIP2B, NRROS, FGR, C12orf42, TASL, OLFML2B, TNFSF8, MMP17, COLGALT2, FCRL6, CEACAM5, NTRK1, HGF, CYBB, CRABP1, SLC35E2B, PDLIM3, PRH1

Column: pcbi.1010761.s009.xlsx-Epi_GEMs-V6349
Genes (36): FAM78A, NAP1L3, MXRA8, HK3, SIGLEC14, IL21R, LAMP5, CD40LG, SLC35E2B, MS4A4A, PPP1R16B, KLHL17, FFAR2, P2RY13, CD300LF, CXCR2, DPEP2, MRGPRF, MUCL1, CCDC152, GATD3, GPR84, SIRPB2, ADGRG3, PTCRA, JHY, FABP3, UTF1, SYT11, KIR2DL1, ENHO, NPIPB15, SST, SCGB1A1, GIMAP8, GNG8

Column: pcbi.1010761.s009.xlsx-Epi_GEMs-V6350
Genes (33): KLHL17, MXRA8, LRRC26, FCN1, TLR8, NIBAN3, CLEC4C, FRMD3, SYT11, OSCAR, VSIG4, GDPD1, CD1C, SLC6A16, JCHAIN, IFFO1, L3MBTL4, OMD, ZC2HC1C, PKHD1L1, LILRB2, TCL1A, IL22, CD300C, TNNC1, SLC35E2B, HK3, CD1A, TNFSF12, AFF3, CYBB, KCNE1, GPR65

Column: pcbi.1010761.s009.xlsx-Epi_GEMs-V6351
Genes (41): CLEC10A, PACSIN1, ABCB4, FNDC1, SLAIN1, KLHL17, GNG7, SDR42E2, FLT1, FCRL1, CCL13, C1QC, WFDC1, MS4A6A, PMCH, SHD, HK3, TNFSF8, OPRM1, KRT78, CD163, GAPT, PHACTR1, COX4I2, LYVE1, CCDC141, TAL1, PRICKLE4, VCAN, CHN2, MSMP, SLC35E2B, IRF8, HSD11B1, CCL17, FAM162B, MXRA8, SLC8A1, ADGRG5, PDGFRB, CD79B

Column: pcbi.1010761.s009.xlsx-Epi_GEMs-V6352
Genes (36): SMPD3, ELMO1, TXK, ABI3BP, BPIFB1, SIGLEC1, MXRA8, C1QA, RNASE6, TNXB, LILRA1, NPIPA1, KLHL17, SPRR2F, PALM, CCL17, SLAMF1, SSTR3, IFFO1, PIEZO2, CD300LB, IRF8, MUC16, CCL11, PAEP, GRN, SNAI3, RASGRP4, SHD, TCL1A, PDE7B, CCR2, ABCB1, SLC35E2B, FOXP3, UTF1

Column: pcbi.1010761.s009.xlsx-Epi_GEMs-V6353
Genes (32): IRAG1, IL17A, PEAR1, MXRA8, DPEP2, LRRC69, CEACAM4, SLC35E2B, TNFRSF13B, KIR3DL2, SIGLEC1, IL3RA, SIRPB2, CCR2, HGF, CCL23, AIF1, TM4SF18, LAIR2, C1orf162, FPR1, MMP12, LRRN3, IL17RB, GPBAR1, KLHL17, KIR3DL1, ZIK1, CLEC4C, ACTG2, IGSF6, CHIT1

Column: pcbi.1010761.s009.xlsx-Epi_GEMs-V6354
Genes (35): ZNF582, SLC35E2B, MXRA8, CTSG, PSAP, DOCK2, SOBP, SLC6A14, NLRC4, GNAO1, CD36, CARMIL2, TASL, C5AR2, IRAG2, NRROS, CD80, HRH2, NIBAN3, TYROBP, ADAMTS6, CLEC4E, ANKRD55, LFNG, TMPRSS6, ASGR2, NTRK1, KLHL17, CHIT1, FCGR1A, FAM184A, EBF1, ZNF813, CLEC12A, ZNF891

Column: pcbi.1010761.s009.xlsx-Epi_GEMs-V6355
Genes (36): CD244, CCN5, ADAMTS6, TKTL1, KCNJ8, GPA33, MPEG1, KLHL17, ADGRG5, IGF2, RNASE6, STRADA, NOD2, TMEM273, KCNK5, CASS4, CD300LB, SLC18A2, LYVE1, CD4, MXRA8, IL26, CRABP1, CD28, SLC35E2B, VSIG4, GDPD5, CCR1, LILRA4, GPR162, MMRN1, NOSTRIN, LILRB2, BCAS1, CX3CR1, CLEC4G

Column: pcbi.1010761.s009.xlsx-Epi_GEMs-V6356
Genes (36): CD79A, DPT, CD33, MASP1, GRAMD1B, SPARC, KIF19, F8A3, SCIMP, HRH2, SNTB1, TRPV2, GPBAR1, PIK3CG, CLEC5A, ATP10A, MYCT1, LRP3, GPR34, KLHL17, SIGLEC1, ADAMTS5, GPR162, CD300LB, COL19A1, CCL17, MXRA8, F5, PDGFD, TIMD4, RNASE2, BCL2L14, KRT23, PSAP, NR5A2, SLC35E2B

Column: pcbi.1010761.s009.xlsx-Epi_GEMs-V6357
Genes (30): ADGRG5, GPR162, SYT5, CD86, ZNF671, CEACAM21, PPBP, TRPM2, LRRC25, SLC16A11, CXCL12, SLC35E2B, MMP7, KCNJ8, ZNF589, CLEC10A, MXRA8, BICC1, P2RX1, GDF10, SHD, PKHD1L1, SIGLEC14, KLHL17, ERMN, ADAMDEC1, CYYR1, CCL17, TPSAB1, PLA2G7

Column: pcbi.1010761.s009.xlsx-Epi_GEMs-V6358
Genes (32): TFEC, DLEU7, COLGALT2, PLA2G7, CCDC136, KLHL17, POMC, PADI4, SLC35E2B, PTX3, CDH5, IGSF6, AMY2B, GRAMD1B, TLR4, POSTN, BLK, CCR1, COL19A1, RBP5, COL13A1, F13A1, KIR2DL4, TNFSF8, MXRA8, NUDT17, PAGE2, LAMP5, UBASH3A, CD1D, CTLA4, AOC1

Column: pcbi.1010761.s009.xlsx-Epi_GEMs-V6359
Genes (32): RGS18, LILRB2, PIK3CG, GPRIN3, MXRA8, ABCD2, ZBTB16, LILRB4, TLR7, FCER1A, ZFPM1, GLT1D1, VSIG1, ZNF385D, PLD4, SLC35E2B, CD22, GNAO1, PARP15, KLHDC1, OSCAR, CYTL1, CEACAM4, CD80, CSF1R, FCGR2B, SHD, HCK, KLHL17, WNT2, THY1, PDE6G

Column: pcbi.1010761.s009.xlsx-Epi_GEMs-V6360
Genes (31): PIP, CDH6, KAT2B, MXRA8, TFEC, KIR2DL3, RASGRP4, MRGPRF, SLC35E2B, SCIMP, LRRC25, FRZB, FABP3, CCR10, RAB39B, ZNF256, OMD, ADGRG3, LILRB2, LRRC32, ZNF793, GLT1D1, LYPD2, SIGLEC5, FCRLA, KLHL17, LTF, P2RY8, PLAC9, ZNF671, CYSLTR2

Column: pcbi.1010761.s009.xlsx-Epi_GEMs-V6361
Genes (36): CCL11, CTC1, SLC35E2B, SPTSSB, MXRA8, UTF1, IQCN, FCGR3A, ABCD2, PREX1, SDS, FCER1G, CYSLTR1, CTSS, KLHL17, CCRL2, C1QB, DIPK2B, SIRPB2, GIMAP6, DNHD1, FCRLA, IL18RAP, NCR3, FCGR1A, GPR34, MRGPRF, SLC14A1, APOBR, PLD4, TLR7, ZNF829, GPBAR1, ZNF549, SIRPB1, FAM162B

Column: pcbi.1010761.s009.xlsx-Epi_GEMs-V6362
Genes (34): SYT11, GRAP, SIGLEC1, PTCRA, PIGR, FXYD2, ANKS1B, IL18RAP, BFSP2, SLC35E2B, CARMIL2, PLCL1, CTSG, CYBB, SLC24A4, CLEC4G, CCRL2, DOK3, PRH1, LTA, CD209, ZNF80, PACSIN1, PLCE1, IL17A, PRG4, ZNF583, AK5, MXRA8, TIPE2, KLHL17, CCL8, SARM1, GPR55

Column: pcbi.1010761.s009.xlsx-Epi_GEMs-V6363
Genes (31): SYNE1, FGR, ZNF624, NIBAN3, CHST13, DYSF, PDE2A, MXRA8, NLRP2, LILRB1, FMOD, SLC35E2B, ARRDC5, NRROS, NPIPA1, CCL13, RASGRP4, ROBO4, LIM2, DIO2, PKHD1L1, LRP3, KLHL17, ADGRG3, FCER1A, BCL2L14, F13A1, SLC2A14, FAIM2, ENHO, SLAMF1

Column: pcbi.1010761.s009.xlsx-Epi_GEMs-V6364
Genes (36): PDE7B, PTPRB, TNFRSF17, PRH1, CDH6, FCER1A, MYCT1, IRF4, LYPD2, MXRA8, MCEMP1, DUOXA2, TLR8, SPN, TPSAB1, TKTL1, FXYD2, SSTR3, HK3, TMPRSS6, CCDC180, SPTSSB, APOBR, P2RX5, SIGLEC1, SLC35E2B, CCL13, CXCR6, PILRA, TLR7, ZNF665, SFRP4, KLHL17, PROB1, LIMS2, FAM78A

Column: pcbi.1010761.s009.xlsx-Epi_GEMs-V6365
Genes (34): TBX21, PECAM1, SHD, WFDC1, HAS1, CCL18, SLC18A2, PTGIS, DLC1, DIO2, TNFRSF17, TM6SF1, LRRC26, MS4A7, KLHL17, MEFV, IGSF6, FGF4, MXRA8, ADAMTS5, TAL1, CELA1, SLC35E2B, KIR2DL3, GIPR, PADI4, PDGFD, PLA2G7, NHLRC4, TNFSF8, IL33R, BCKDHA, TFEC, CEACAM4

Column: pcbi.1010761.s009.xlsx-Epi_GEMs-V6366
Genes (39): PDE6G, CKM, CACNA2D4, CD300LB, MRGPRF, ZNF831, GRAP, SIGLEC10, TAL1, FIBIN, DOCK2, ABCB1, SLAMF1, LRRC15, TCL1A, GNG8, CD80, ITGB2, SNX20, LYVE1, PRRX1, ATP8B4, TNFRSF13B, SIGLEC1, PIK3R5, ADAMTS6, CLEC12A, GNG7, AIF1, CD209, LILRB1, PPP2R2B, MCEMP1, TFEC, TMPRSS2, SLC35E2B, MXRA8, KLHL17, MBOAT1

Column: pcbi.1010761.s009.xlsx-Epi_GEMs-V6367
Genes (38): NLRC4, SCT, GOLGA8Q, CCL18, LIM2, MXRA8, FAM78A, KLHL17, OTOA, SEC31B, GPR162, SLA2, TASL, FPR3, PDE9A, TDO2, TCL1A, ALOX5, NLRP12, SCN3B, ST8SIA4, SPRR2B, SLC35E2B, GRAP, P2RY13, PIEZO2, IRF4, JCHAIN, IGSF6, CEACAM5, FAR2, TSPAN2, FPR2, MAP1A, CD72, LY86, FDCSP, CHRNA1

Column: pcbi.1010761.s009.xlsx-Epi_GEMs-V6368
Genes (35): ACE, UTF1, SRGN, ZNF417, SST, COL14A1, ATP10A, CD1A, TIPE2, SCT, LST1, ERP27, POU2AF1, LILRB4, CCRL2, LILRA4, APOC1, MXRA8, CHRNA1, HPGDS, TNFRSF13B, SLC35E2B, PACSIN1, THBS4, UTS2, SYNGAP1, ST6GALNAC3, RHOJ, SLC2A14, SELE, S1PR1, STATH, PTGIS, LAT2, KLHL17

Column: pcbi.1010761.s009.xlsx-Epi_GEMs-V6369
Genes (39): LILRA2, PLCL1, CD300E, CSF1R, SHD, CD79A, KLHDC1, KMO, MXRA8, LILRA6, PTCRA, STAC3, SOX17, IGF1, RAB39B, TMEM176A, NIBAN3, NTS, TMPRSS6, WFDC1, IL26, CD86, ATP10A, OPRL1, WNT2, FAM78A, COL13A1, SST, SLAMF9, PTGIS, CRABP1, CD1D, FOXP3, LRRC15, SLC35E2B, GAB2, KLHL17, F2RL3, CDH6

Column: pcbi.1010761.s009.xlsx-Epi_GEMs-V6370
Genes (35): CCR1, CHST13, CELA1, TCL1A, CCL13, GAB3, CLEC4D, NR5A2, SLC35E2B, ABCB4, CD79A, CD300LF, PTPRO, TFR2, GPR55, ZNF831, DLEU7, NLRP3, PLXNC1, MRGPRF, FXYD2, GDF10, CD22, SLC2A14, DRC2, ENPP2, PCDH12, CD209, AMZ1, MS4A6A, TAL1, KLHL17, MAML3, MXRA8, STARD9

Column: pcbi.1010761.s009.xlsx-Epi_GEMs-V6371
Genes (35): SLCO2B1, FCER2, MLC1, SELP, P2RY13, PTPRB, ERMN, KLRC4, TNFRSF8, ELMO1, GPR34, TIPE2, KRT78, CD300LB, MEFV, ZNF287, GIMAP5, TMEM176A, FAM167B, POSTN, SLAMF9, ZBTB16, MXRA8, FHL1, LDB2, FPR2, KLHL17, TCL1A, SIGLEC14, FAM184A, MS4A7, PLA2G2A, ATP10A, STEAP4, SLC35E2B

Column: pcbi.1010761.s009.xlsx-Epi_GEMs-V6372
Genes (33): EBI3, PF4, CST1, SCN3B, CCL8, CDH6, TNFSF8, HAMP, ZNF626, PDGFD, IGLL5, CCRL2, SLC43A1, COX4I2, ZNF671, PAX5, TTC16, P2RY13, CARNS1, KLHL17, SLC35E2B, MXRA8, TFEC, CLEC4C, ADGRE2, PPBP, MFAP2, PLCL1, CXCL12, ZNF253, DIO2, SPIB, FCGR2B

Column: pcbi.1010761.s009.xlsx-Epi_GEMs-V6373
Genes (39): IRF8, FCRLA, ALOX5, CNR2, MLC1, F5, TYROBP, SLC35E2B, BLK, WDFY4, C11orf21, TNFRSF8, CPA5, LRRC25, FXYD2, CELA1, TMPRSS11B, ZNF569, CABP4, MXRA8, P2RY13, CATSPER1, LASP1NB, SELP, PPBP, TFPI2, FCGR2B, ANKRD55, KLHL17, LDB2, GNG8, CCL17, CCDC184, SIRPB2, SH2D1B, GDF10, BNC2, LRP3, PRCD

Column: pcbi.1010761.s009.xlsx-Epi_GEMs-V6374
Genes (34): RAMP3, NAP1L3, LYPD2, CD300C, PLA2G2A, TNFRSF8, PPP1R16B, IL17RB, ACKR3, SSTR3, TAL1, KCNJ8, SLC24A4, TFEC, TMPRSS11B, SGIP1, RAB39B, CNR2, CD300LF, NPIPB15, PPIAL4G, HRH2, FAR2, CELA1, ASGR2, MRC1, KLHDC1, MXRA8, KLHL17, SLAMF7, STK36, SOX17, SIGLEC7, SLC35E2B

Column: pcbi.1010761.s009.xlsx-Epi_GEMs-V6375
Genes (41): IGLL5, AGMAT, OMD, FABP3, APBA2, ABCD2, CPNE5, CXorf65, KLHL17, RAB39B, TNFRSF8, JAKMIP2, GPR84, FAM177B, P2RX1, PTX3, FAM78A, SIDT1, SLC35E2B, CYSLTR2, TLR8, MXRA8, CXCL5, SLAMF7, LILRB3, OTOA, NCR3, GTSF1, PKHD1L1, DPP4, PDCD1, CLDN11, GPR183, RGS13, PAX5, LY86, FCER1G, MMP25, GIMAP6, ZNF671, RUBCNL

Column: pcbi.1010761.s009.xlsx-Epi_GEMs-V6376
Genes (35): SIGLEC5, TMEM100, KMO, ADAMTS10, CR2, TNFRSF8, LILRA4, F2RL3, HK3, RELN, FAM169A, SLC35E2B, AZGP1, ATG9B, IFFO1, MXRA8, FCER1G, F5, PNMA5, S100Z, KLHL17, FCRLB, DLEU7, ZNF347, GPR35, PCOLCE2, LRRC15, PALM, NLRC4, KRT78, CLEC4A, STAP1, COX4I2, TNXB, APBA2

Column: pcbi.1010761.s009.xlsx-Epi_GEMs-V6377
Genes (32): ATP8B4, CCDC141, ZNF671, TNFRSF8, MPEG1, CDH6, FCRL2, RUNX1T1, KLHL17, CEACAM21, MXRA8, TNFRSF17, BLK, TMPRSS2, CLEC4G, SLC35E2B, WFDC1, FOLR2, CD300LF, IL18RAP, PDE2A, PF4, COL19A1, SLITRK4, F2RL3, CXCR5, ANPEP, DPEP2, TMEM100, KCNE1, SFRP4, SIRPB1

Column: pcbi.1010761.s009.xlsx-Epi_GEMs-V6378
Genes (33): SLC6A14, ZNF257, AMZ1, SLC35E2B, PTPRO, MS4A6A, TNFRSF8, PPBP, C11orf21, DOCK2, KCNE1, CXCR2, LRRC15, C3AR1, RASGRP4, SLC25A35, NR5A2, KRT23, HAS1, TAS2R14, QTGAL, UTF1, CLDN11, MEOX1, MXRA8, ASPN, LILRA4, C1QB, GPA33, NLRC3, KLHL17, LILRA1, PRG4

Column: pcbi.1010761.s009.xlsx-Epi_GEMs-V6379
Genes (36): IGSF22, PLA2G7, LILRA2, VSIG4, KLHL17, TNFRSF8, EBI3, YPEL4, TIE1, COL5A3, MXRA8, CHIT1, CARMIL2, ERMN, SLC46A3, PRKCB, MZB1, MCF2L2, CLEC12A, ADAM28, SIGLEC5, S100Z, PDE2A, CLEC4E, NLRP12, HTRA3, SLC35E2B, KMO, C1QC, GPR162, LGR6, CIMIP2B, FAM3D, PMCH, FGF4, ANKRD55

Column: pcbi.1010761.s009.xlsx-Epi_GEMs-V6380
Genes (33): TNFRSF8, TM4SF18, SERP2, COL14A1, MXRA8, MS4A7, SST, CYP4F22, SLC35E2B, OLFML2B, MAN1C1, TIPE2, CLDN11, BTK, LYVE1, LY86, FAM78A, UBAP1L, IQCN, CX3CR1, CD22, LILRB3, SLC6A14, NHLRC4, BCAS1, KLHL17, GPR65, GLT1D1, GDF10, TSPAN32, GGT5, TNFRSF13B, PACSIN1

Column: pcbi.1010761.s009.xlsx-Epi_GEMs-V6381
Genes (36): CRACR2A, LAIR2, HIGD1B, MXRA8, RNASE2, SIRPB1, TNFRSF8, RNASE6, ROBO4, ABCD2, F8A3, PECAM1, PBX3, DIO2, CDH11, ZCCHC18, EBI3, GPA33, SLC24A4, KCNK5, F2RL3, MARCO, TANGO6, MS4A1, GPR84, ADA2, TCL1A, FCGR1A, KLHL17, IGSF6, SLC35E2B, BEX5, CD300LB, ST6GALNAC3, ENHO, ELN

Column: pcbi.1010761.s009.xlsx-Epi_GEMs-V6382
Genes (36): KIF21B, HAVCR2, P2RY8, HK3, IL17A, GPA33, NBPF15, COLGALT2, KRT78, IL2, CD180, MAN1C1, PRG4, LILRB4, SLC35E2B, ZNF813, TXK, ENHO, TNFRSF8, SDS, MXRA8, ZBTB16, LILRB2, CLEC4C, P2RY13, KLHL17, EMILIN1, F2RL3, SYT11, IRF8, MSMP, CD1D, FCRL2, CD19, CD300C, MCOLN2

Column: pcbi.1010761.s009.xlsx-Epi_GEMs-V6383
Genes (35): CD300LF, CD209, ABCB1, FCRLA, TSPAN32, KCNQ1, RUNX1T1, SIGLEC1, APOA1, SLC35E2B, ZNF626, CD1A, LILRA1, UTF1, GPR65, MXRA8, NEK5, TNFRSF8, F8A3, PROX1, FRZB, TM6SF1, CIMIP2B, KLHL17, TYROBP, TMEM176B, DIO2, ZNF582, PIP5K1B, ADAMTS6, MS4A4A, SIGLEC14, CCL23, FCRL6, PARP15

Column: pcbi.1010761.s009.xlsx-Epi_GEMs-V6384
Genes (36): ZIK1, SLC18A2, OTUD7A, DPP4, MXRA8, FOLR2, TLR4, ZNF256, CD300LF, FFAR2, CLNK, SNX20, SLC35E2B, SCT, CCDC184, PPBP, CLEC4G, P2RY14, IL17RB, TNFRSF8, NIBAN3, ST6GALNAC3, NRROS, CABP4, GNAO1, ADAMTS2, CHST13, ABCB1, GPR141, LRRC15, MSMP, KLHL17, IL18RAP, SPRR2F, SRGN, RNASE6

Column: pcbi.1010761.s009.xlsx-Epi_GEMs-V6385
Genes (31): PDE7B, TNFRSF8, FCGR1A, FFAR2, PRSS57, RELN, PLCL1, TNXB, CD300A, CMKLR1, ITGAX, KLHL17, SLC35E2B, OSCAR, PADI4, MXRA8, ZNF582, FAIM2, CHST13, IGSF6, BTK, SMPD3, KCNK12, CCDC180, ZNF528, ASGR2, ARHGEF15, ROBO4, PROB1, LRRC32, ACRBP

Column: pcbi.1010761.s009.xlsx-Epi_GEMs-V6386
Genes (33): FOXP3, KCNA3, UTF1, CASS4, GPRASP1, FCRL1, ZNF347, EMCN, NLRP12, CCL17, STATH, TMEM204, ENHO, LYVE1, ERMN, MXRA8, CCDC141, CCL23, LST1, PRG4, FCRLB, CCL3L3, CD209, ST6GALNAC3, SLITRK4, L3MBTL4, KLHL17, TNFRSF8, TRPV2, SLC35E2B, CLEC4C, CST1, MSMP

Column: pcbi.1010761.s009.xlsx-Epi_GEMs-V6387
Genes (37): APOA1, NLRP3, ZNF382, ARHGEF15, FAM3D, FAM177B, FDCSP, GPBAR1, PF4, CLEC12A, SMAD9, TNFSF8, SLC2A14, IRAG1, MS4A1, CD19, KLHL17, OTOA, SLC18A2, FCER1G, RGS18, SGSM1, MSMP, TNFRSF17, COL11A1, SLC35E2B, TNFRSF8, MXRA8, CCRL2, CCL22, SST, SLC22A15, TMEM176A, LILRA1, ZNF528, KBTBD8, GDF10

Column: pcbi.1010761.s009.xlsx-Epi_GEMs-V6388
Genes (32): SLC35E2B, FAM184A, LILRA1, PLXNC1, F8A3, HK3, P2RY13, ZNF257, ZNF671, KLHL17, ESAM, DIRAS3, PIP5K1B, APOBR, RNASE6, TMEM273, DOCK2, CRABP1, CCR1, DRC2, IL22, MXRA8, FFAR2, SIGLEC1, LYVE1, TNFRSF8, CCL19, PNMA5, ANKRD55, CCL13, FIBIN, FAIM2

Column: pcbi.1010761.s009.xlsx-Epi_GEMs-V6389
Genes (36): C1QA, ZNF726, CLEC4C, CEACAM6, TNFRSF8, PIP, FAM177B, CYP4F22, PRSS57, PPP1R16B, PECAM1, SLC45A3, GPR141, MS4A1, SIGLEC10, CX3CR1, SHD, RASGRP4, ADPRH, OTUD7A, LILRB2, PRCD, SYT5, SLC35E2B, CD33, SST, MXRA8, GNAO1, ATP8B4, NAALADL1, C1QB, CCN5, CD300C, FCGR2B, COL6A3, KLHL17

Column: pcbi.1010761.s009.xlsx-Epi_GEMs-V6390
Genes (34): HK3, ELN, NAP1L3, MXRA8, ZC3H12D, CD72, SIGLEC1, KLHL17, PDE6G, SLC35E2B, ZNF582, ARRDC5, KCNG1, PDGFRB, IL17A, DLEU7, GTSF1, POMC, CD1E, B3GAT1, SLC14A1, CCL18, IRF4, SLAMF6, OTOA, LILRA1, TMEM204, LTA, L3MBTL4, CCL3L3, TNFRSF8, SIGLEC5, PTGIS, CR1

Column: pcbi.1010761.s009.xlsx-Epi_GEMs-V6391
Genes (32): SELP, TNFRSF8, LILRA1, NCR3, ZNF671, BLK, SIRPB2, CASS4, FCER2, FCGR1A, ADGRL4, CEACAM4, CR1, SIGLEC5, GTSF1, DOCK2, IL22, GPR162, MRC1, SCT, CD72, GPA33, C11orf21, NLRC4, SCGB1A1, SLC35E2B, SLC18A2, MXRA8, SDS, RBP5, BFSP2, KLHL17

Column: pcbi.1010761.s009.xlsx-Epi_GEMs-V6392
Genes (29): GPX1, ADPRH, NCCRP1, NRROS, FGF4, CLEC4C, ADAMDEC1, MSMP, CSF1R, FABP3, MXRA8, TNFSF8, SLC25A35, CD244, FAIM2, COMP, SLAIN1, CD1A, GDPD1, CD209, TNFRSF8, ZNF682, GLT1D1, FCRL2, KLHL17, TNXB, GPR141, HBA1, SLC35E2B

Column: pcbi.1010761.s009.xlsx-Epi_GEMs-V6393
Genes (34): ZNF582, RNASE6, TBX21, CYP4F22, TM4SF18, MXRA8, HDC, CD19, SPN, LY86, CELA1, FCRLA, CCL17, DNAAF1, SIGLEC14, VSIG4, PLA2G7, CHIT1, CLEC10A, VSTM1, SLC35E2B, CD1E, TNFRSF8, ZNF831, CARMIL2, EDNRB, ANPEP, KLHL17, SDS, CD300A, PPBP, SLC14A1, CDH6, PTPRB

Column: pcbi.1010761.s009.xlsx-Epi_GEMs-V6394
Genes (36): GIMAP5, SLC35E2B, SFMBT2, F13A1, ZNF682, MSMP, PARP15, CLNK, LILRB4, MPZ, LST1, ZNF549, PRELP, LILRB2, TNFRSF8, FOLR2, DLEU7, HAMP, PRKCB, NFE2, NRROS, NLRP12, GPR35, FFAR2, CCL13, MXRA8, LDB2, KLHL17, OTOA, ROBO4, ABCD2, CCL3L3, SIGLEC10, COL19A1, CR2, SERP2

Column: pcbi.1010761.s009.xlsx-Epi_GEMs-V6395
Genes (34): WBP2NL, SLC35E2B, B3GAT1, SIGLEC5, BEX5, ZBTB16, ZNF793, ABCB4, CST1, LRRC32, ANKRD55, PIEZO2, ENHO, CD1C, GPR84, GPR34, CARMIL2, PTPRO, FCRL2, MXRA8, ZNF665, ISLR, ZNF831, HP, ZNF549, FFAR2, DLEU7, COMP, KLHL17, TNFRSF8, CSF3R, ROBO4, RASSF2, IL17A

Column: pcbi.1010761.s009.xlsx-Epi_GEMs-V6396
Genes (32): P2RY13, PDE7B, PROX1, KBTBD11, MXRA8, MMRN1, SCML4, FCGR2B, GPRIN3, BEX5, TNFRSF8, CCL17, KLHL17, GNGT2, TASL, APLNR, CCDC184, FOLR2, ADGRF5, SLC35E2B, C3AR1, WFDC1, LDB2, PNMA5, CLEC4A, F2RL3, ACRBP, SLAMF1, MS4A6A, TPSAB1, CCRL2, SLC14A1

Column: pcbi.1010761.s009.xlsx-Epi_GEMs-V6397
Genes (31): OMD, COL19A1, ADGRF5, TNFRSF8, SCT, RAB39B, CCDC141, CELA1, FUT7, FABP3, ZNF256, TM6SF1, MPEG1, IRF8, SLC35E2B, SIGLEC14, SLC46A3, WDFY4, CCR1, F13A1, MSR1, MXRA8, SIGLEC7, EDNRB, LRRC25, ITGA9, CHRNA1, IL26, RGS4, KLHL17, CSF1R

Column: pcbi.1010761.s009.xlsx-Epi_GEMs-V6398
Genes (33): SLC35E2B, MEFV, ZMAT1, CD300LF, AOAH, TNFRSF8, STAP1, PRELP, CHST13, TTC9, VIM, CCRL2, YPEL4, RADX, LILRA1, CYSLTR2, FOLR2, IRF8, CRABP1, KLHL17, ZNF257, P2RY14, F2RL3, PLCL1, MZB1, JHY, LRRN3, GPR141, MXRA8, LILRB1, GPRIN3, ABCB4, WNT2
